Paper: PMC3916237
Gene lists read by software from the paper's tables and supplementary files (Rummagene). Names were converted to human gene symbols, whatever the organism studied; row order is not kept.

Column: pgen.1004007.s029.xls-Sheet1-Unnamed_0
Caption: with other kinetoplastids allow determination of the extent of editing for a given gene (**Table S6**)  Percent identity at the nucleotide or protein level between maxicircle genes, calculated for alignments with gaps removed. vs. = versus; F = forward; R = reverse. *, percent identity for the gene calculated at the protein level; **, 60.8% at the nucleotide level, MURF5 gene was not included in the average percent calculation; ***, vs. Leishmania amazonensis.(XLS)  Click here for additional data file
Genes (9): BAG6, C6orf47, MT-ND1, MT-ND3, MT-ND4, MT-ND5, RPS12, TRIM63, TWF1
